Paper: PMC10829214
Gene lists read by software from the paper's tables and supplementary files (Rummagene). Names were converted to human gene symbols, whatever the organism studied; row order is not kept.

Column: 13073_2024_1291_MOESM1_ESM.pdf-1-CCDC80WHRadjBMI_PALLD_SLIT2
Genes (29): COL5A2, TRERF1, TTC28, SPATA6, ELN, PLEKHA5, MAP1B, AHI1, NAV3, TRIP10, NID1, C1S, ADAMTSL1, ADAMTS5, MEIS1, CELF2, NOX4, CCDC39, SRPX, PAM, EBF3, ANK2, CXCL14, PLPP3, RBFOX2, FSTL1, TNXB, NFIA, C3

Column: 13073_2024_1291_MOESM1_ESM.pdf-1-STAT5A
Genes (32): PRICKLE1, PTPN13, SVEP1, ANTXR2, AXL, FBLN2, COL6A1, RORA, GPC3, COL6A2, FGFR1, KCNT2, LPP, PMP22, PTPRG, PLAGL1, LAMC1, CCN5, PARD3B, GLI3, MEIS2, MGP, ROBO1, BMPER, ZFPM2, PLAC9, ZFHX4, LUM, SMAD3, ANTXR1, SDC2, ZFP36L2

Column: 13073_2024_1291_MOESM2_ESM.pdf-4-Gene_name
Genes (32): DCN, KAZN, MEIS2, TWIST2, CFD, LPP, PRICKLE1, ABCA8, LAMC1, PARD3B, GULP1, APOD, GLI3, LMO3, GPC3, ZBTB20, PLAGL1, CHL1, COL1A2, SVEP1, RORA, ZFHX4, SNX9, FBN1, COL6A1, OPHN1, KCND2, COL6A2, ZFPM2, FGF14, NEGR1, S100A10

Column: 13073_2024_1291_MOESM2_ESM.pdf-5-CDON
Genes (18): ROBO1, ABCA10, SDK1, TIMP2, FBLN5, SERPINF1, SGCD, CCDC80, ADAM33, MRC2, ANTXR2, BMPER, ANTXR1, MGP, SMAD3, ST3GAL5, FBLN2, CPQ

Column: 13073_2024_1291_MOESM2_ESM.pdf-6-Gene_name
Genes (32): CDON, ZBTB20, NEGR1, MEIS2, COL1A2, SNX9, LAMC1, OPHN1, KCND2, DCN, FGF14, GULP1, ADAM33, S100A10, ABCA8, GPC3, FBN1, PLAGL1, LMO3, CFD, SGCD, KAZN, LPP, ZFPM2, RORA, CHL1, CPQ, GLI3, APOD, PARD3B, ZFHX4, TWIST2

Column: 13073_2024_1291_MOESM2_ESM.pdf-7-FBLN5
Genes (22): SVEP1, CCDC80, ANTXR2, COL6A2, WSB1, FBLN2, ANTXR1, ABCA10, BMPER, ROBO1, SDK1, TIMP2, MRC2, RUNX1T1, SDC2, SERPINF1, ST3GAL5, COL6A1, REV3L, MGP, SMAD3, PRICKLE1

Column: 13073_2024_1291_MOESM2_ESM.pdf-8-Transcription_factor
Genes (17): ISL1, SOX2, KDM2B, TCF4, CTBP2, ZNF217, CTBP1, NFKB1, GBX2, NR3C1, PPARD, PHOX2B, TCF21, SMAD4, FOXM1, AR, MYC

Column: 13073_2024_1291_MOESM2_ESM.pdf-12-Unnamed_2
Genes (6): SERPINF1, RORA, APOD, STAT6, CFD, SVEP1

Column: 13073_2024_1291_MOESM3_ESM.xlsx-Table_S5-Table_S5_ASPC_marker_genes_from_SAT_snRNA-seq_data_of_6_individuals_in_FTC
Genes (145): SERPINF1, ANTXR2, SRGAP1, SRPX, CFH, ROBO1, USP53, C3, GULP1, ZFHX4, MAP1B, ADAMTS5, AEBP1, APOD, WSB1, MXRA8, ZFP36L2, RORA, ANKRD36, ADD3, LAMA2, CXCL12, KCND2, SLIT3, TIMP2, LPP, PMP22, NFIA, PALLD, CELF2, PPL, MRC2, S100A10, SETBP1, COL12A1, ANKRD36B, COL6A1, ADAMTSL1, ABI3BP, SERPING1, PTPN13, COL1A2, CHL1, LAMC1, NOX4, ABCA8, TFPI, SMURF2, AXL, NAV3, ZNF521, PLAC9, STAG1, KCNT2, GSN, ST3GAL5, TNXB, PODN, EGFR, FGF14, C1R, KAZN, FBLN1, PRKCE, PLEKHA5, EBF3, SDK1, COL6A3, SLIT2, FBLN2, COL6A2, PIK3R1, ZFPM2, LUM, MEIS2, MFAP5, GLI3, UST, SDC2, FGFR1, SH3PXD2B, PLPP3, XYLT1, PRRX1, MMP2, CAB39L, BICC1, GPC3, REV3L, IGFBP6, C1S, LMO3, SPATA6, DDR2, NID1, PARD3B, NAALADL2, TRIP10, FSTL1, RBFOX2, COL3A1, RFX2, ABCA10, PDGFD, PAM, RUNX1T1, DCN, SNED1, COL5A2, MEIS1, AHI1, ABCA9, ZBTB20, TTC28, COL1A1, PRICKLE1, CCDC80, ADAM33, CPQ, ANKRD36C, SVEP1, ANK2, MGP, TRERF1, NOVA1, ANTXR1, ELN, OPHN1, NEGR1, CXCL14, CBLB, FBN1, DCLK1, BMPER, FBLN5, SNX9, CCDC39, CFD, PLAGL1, PTPRG, DNM1, CDON, CARMIL1, AUTS2, LPAR1

Column: 13073_2024_1291_MOESM3_ESM.xlsx-Table_S13-Unnamed_1
Genes (64): ANTXR1, PTPRG, ZFPM2, CDON, ST3GAL5, PRICKLE1, COL6A2, GPC3, CCDC80, FGFR1, FBLN2, COL6A1, BMPER, ZFHX4, SVEP1, SMAD3, APOD, CCN5, PARD3B, SGCD, GLI3, PMP22, ABCA8, ZFP36L2, PLAGL1, CFH, PTPN13, ZBTB20, REV3L, LMO3, RORA, KCND2, STAT6, RUNX1T1, S100A10, ANTXR2, GSN, CPQ, TWIST2, ZNF521, AXL, LAMA2, LAMC1, LUM, GULP1, SERPINF1, SDC2, CAB39L, MRC2, SDK1, KCNT2, MGP, OPHN1, MEIS2, ROBO1, CHL1, PLAC9, MXRA8, NOVA1, STAT5A, TIMP2, KAZN, LPP, NEGR1

Column: 13073_2024_1291_MOESM3_ESM.xlsx-Table_S14-Unnamed_1
Genes (63): NID1, C1R, SETBP1, PIK3R1, ABI3BP, C3, TRIP10, MAP1B, ADAMTS5, PRKCE, TFPI, AHI1, CXCL12, COL3A1, SNED1, PLPP3, SH3PXD2B, COL5A2, CXCL14, NOX4, SLIT3, ADD3, PRRX1, PAM, COL12A1, TNXB, DDR2, C1S, ANKRD36, ANK2, CCDC39, FSTL1, EBF3, STAG1, CARMIL1, MEIS1, RBFOX2, SMURF2, COL6A3, TTC28, PDGFD, SRPX, NAV3, AUTS2, ADAMTSL1, TRERF1, AEBP1, EGFR, SPATA6, PALLD, SLIT2, SERPING1, CBLB, PODN, PLEKHA5, NFIA, XYLT1, ELN, MFAP5, ANKRD36B, BICC1, CELF2, MMP2

Column: 13073_2024_1291_MOESM3_ESM.xlsx-Table_S18-Unnamed_1
Genes (74): APOD, ZBTB20, S100A10, NOVA1, FGFR1, LAMA2, ZFHX4, CAB39L, GLI3, RUNX1T1, ST3GAL5, SDK1, DCN, CCN5, RORA, REV3L, LUM, ZNF521, KCNT2, PARD3B, CPQ, MEIS2, FBN1, KAZN, SERPINF1, COL1A2, LPP, CDON, CCDC80, PTPRG, STAT5A, LMO3, OPHN1, MGP, ANTXR2, PLAGL1, CFD, PRICKLE1, PLAC9, MRC2, COL6A1, TIMP2, FBLN2, STAT6, ZFPM2, CFH, BMPER, GPC3, SMAD3, TWIST2, GSN, CHL1, ABCA8, ABCA10, ADAM33, SVEP1, PTPN13, ANTXR1, LAMC1, WSB1, FGF14, NEGR1, PMP22, GULP1, KCND2, SGCD, ZFP36L2, SNX9, ROBO1, AXL, MXRA8, SDC2, FBLN5, COL6A2
